Paper: PMC11394076
Source: Rummagene, which extracts columns of genes from supplementary tables. Genes are given as human symbols even where the study used another organism, and not in the table's order.

Column: cancers-16-03056.nxml-Table_3-Biomarker
Genes (7): EGFR, IKZF1, FIGNL1, ABCA13, HUS1, ERBB2, FGFR3
